Paper: PMC5389957
Source: Rummagene, which extracts columns of genes from supplementary tables. Genes are given as human symbols even where the study used another organism, and not in the table's order.

Column: hgv201712-s1.xls-Sheet1-List_of_DSD_associated_genes
Caption: population. No other mutations associated with DSD (genes associated with DSD are listed in **Supplementary Table**)  Click here for additional data file
Genes (27): WNT4 TSPYL1 CBX2 CHD7 DHH CYP17A1 HSD3B2 AR STAR AKR1C2 POR FGF8 ZFPM2 MCM4 WT1 CYP11A1 MAP3K1 AKR1C4 NR5A1 SRY LHCGR SRD5A2 MAMLD1 WDR11 RBM28 SOX9 RSPO1
